Paper: PMC7131892 (part 147 of 222)
Gene lists read by software from the paper's tables and supplementary files (Rummagene). Names were converted to human gene symbols, whatever the organism studied; row order is not kept.

Column: NIHMS1554664-supplement-Sup_DataSet_4.xlsx-GO_MS_FB-Unnamed_44
Genes (139): ADCY7, AGT, AKAP9, AKR7A3, AMBRA1, ANK3, ARL6IP5, BCR, BLM, CAMK2A, CCN1, CCNH, CD79A, CD84, CDC14B, CDK5R1, CEACAM5, CLASP2, COL1A1, CREBRF, CSF2RB, CYP27B1, DDX5, DLL1, DTX3L, EDEM2, EGFR, ETV2, EXOSC9, EYA4, FABP6, FARSB, FAU, FCGR2A, FER, FES, FGFR1, FGFR4, FOSL1, FRYL, FXYD2, GALNTL5, GREM1, GYPC, HADHA, HCN2, HDAC4, HSD3B1, HSP90AB1, HVCN1, IDO1, IFNA14, IFT56, IL7, INPP5K, KAT2A, LGI1, LHB, LIMK1, LNX1, LRP2, MACF1, MAP3K1, MAPK1, MARS1, MAST3, METAP1D, MGME1, MLLT1, MOXD1, MYBPH, MYOT, NDUFA2, NECTIN3, NFE2, NOP53, NPHS1, NRDC, OAS2, OR8K5, P2RY12, PDCL3, PIEZO1, PIGN, PIGT, PKD2L1, PKN1, PLA2G15, PLAGL2, PLSCR3, POU3F3, PRMT7, PRRT2, PSTK, PVR, RAD21, RAD51B, RAD51C, RAF1, RDX, RECQL4, RGS2, RGS20, RHOA, RPP40, RRP8, RTF1, S100A5, SAXO6, SERGEF, SERPINE1, SHMT1, SIRT1, SLC12A2, SLC22A17, SLC25A19, SLC32A1, SOCS5, TGFB1I1, TGFBR2, THOC1, TMEM100, TMEM190, TNKS, TNS1, TRIM6, TRIP4, UBAP2L, UGGT1, UQCRC2, VAX2, VEGFB, VPS4A, WIPF3, YTHDC1, ZFP91, ZFYVE26, ZNF205, ZNF385D

Column: NIHMS1554664-supplement-Sup_DataSet_4.xlsx-GO_MS_FB-Unnamed_45
Genes (135): ACOX3, ACTB, ADGRG1, ADRA1A, ADRM1, AGO2, AIP, AKAP6, ANXA7, AP3B2, ARL13B, ARRB2, ATP1B2, ATP2B1, ATP6V0A2, ATP6V1B1, AXL, BABAM1, BUD31, C1QC, CACNB1, CALR, CBL, CCL7, CCN3, CDC42, CEACAM1, CEP72, CHFR, CIT, CMAS, CTH, DDX1, DHFR2, DHRS3, DLC1, DLX5, DNAJB5, DPY19L1, DTD1, DUSP12, ECD, ERCC5, FABP4, FCER1G, FERMT2, FGF19, FGF23, GATA3, GCKR, GCOM1, GJB2, GOSR2, GRIN2D, HAS2, HCN4, HDGFL2, HSD3B2, HSP90AB1, HSPB1, IFNA13, ITCH, ITGA8, KANSL1L, KCNA1, KCNA2, KCNK10, KDM6B, KIF3B, LDLR, LMTK2, MAP1B, MEF2A, MKNK2, MRGPRX2, MYBBP1A, MYBPC3, MYD88, MYO10, NAV3, NCOA7, NECTIN4, NFKBIB, NOD1, NOD2, NTN1, NTRK1, OGFOD2, OR8H3, PALB2, PCDH10, PIWIL1, PKN1, PLA2G4C, PPARGC1A, PPM1F, PPP1R3D, PRIM1, PSAP, PSEN1, PSME1, PTH1R, RANBP1, RFC4, RGS4, RND2, RNF168, RNF20, RNPEP, RPL35A, RSAD2, RSPO2, SCOC, SCRIB, SIRT1, SIRT3, SLC25A23, SLC35B3, SLC36A1, SLC43A1, SLF1, SOBP, SPART, STAT5B, STX4, SUSD5, TGFB1, TGFBR1, TH, TOP2A, UBE2D1, UNC13D, WWP2, XBP1, XRCC3

Column: NIHMS1554664-supplement-Sup_DataSet_4.xlsx-GO_MS_FB-Unnamed_46
Genes (133): ALOX5AP, AMIGO2, APBA1, APOE, ARFGEF1, ARFIP1, ARHGAP18, ATP5F1E, B3GNT5, BAIAP2, BCL2L13, BMP4, C1QBP, CA9, CACNA2D1, CACNG7, CASP2, CAV3, CCNB1, CD300LF, CDC42, CEMIP, CEP43, CHFR, CHIT1, CHRM2, CLASP1, CLIC5, CNOT1, COQ8B, CPN2, CPT1A, CRYAB, CRYZ, DDIT4, DIO2, DIXDC1, DMGDH, DOK5, DSC2, DYNC1H1, EDEM1, EGFL7, ELP3, EMC3, EPB41L2, FCN2, FGF6, FGF9, FRS2, GRHL2, GTF2B, GTF2H1, H3-4, HAAO, HIF1A, HSP90AB1, IARS1, IFNA17, IL13, IL2, IPO11, KAT2B, KCNA5, KCNJ8, KCTD12, KDM3A, KIFAP3, LARP6, LDLR, LGALS9, LPL, LRP2, MAP3K10, MAP4K4, MAPK1, MED13, MMD, MTMR2, NALCN, NDE1, NDUFAF1, NGF, NR1I3, NR5A1, OPLAH, OR8H2, OSM, PARK7, PHLPP1, PIK3R1, PLA2G1B, PPP1R13L, PTPRC, QRSL1, RAB1A, RAG1, RARA, RHOA, ROBO1, ROCK1, RPL23, RSAD2, RXRA, SDHC, SENP1, SH3GLB1, SHROOM3, SLC12A7, SLC19A2, SLC39A8, SLC7A11, SORL1, STMN2, TAF5, TEK, TENT5A, TEP1, TESK1, TFEC, TNFSF8, TOP1, TRPM5, TSC1, UBE2V1, VASP, VAV2, VDR, WDR36, WRN, YTHDC1, ZNF385A, ZNF496

Column: NIHMS1554664-supplement-Sup_DataSet_4.xlsx-GO_MS_FB-Unnamed_47
Genes (132): ABCC3, ABCG2, ACTB, AGBL4, AKAP13, AKR1B15, APOA5, APOB, APOC1, APOE, ARHGAP21, ATP2B1, ATP5MF, ATP5PB, BCO1, CAPRIN1, CARD10, CCL7, CCND1, CD34, CDH24, CDK5RAP3, CDK7, CHIA, CHMP3, CHTF8, CNOT12, CNTN2, COL25A1, COX11, CPEB4, CTTNBP2, CYP4F11, DAB2, DDX5, DMAC2L, DNMT1, EMX2, EPB41L3, ERBB4, FBXW11, FGF1, FUT2, GATA3, GATA4, GJC1, GREM1, GRHL2, GRIK5, GRM8, GTF2A2, GTF2B, HEY2, HMGCL, HMX3, HOXA1, HRC, HTR2A, IFNA4, INPP5K, INSIG2, IRS1, JPH3, KCNIP3, KEAP1, LEO1, LIMS1, LOXL2, LPIN1, LRRK1, MAGEL2, MAPK1, MBIP, MDM2, MED26, MEF2A, MSX1, MTFR2, MTRFR, NCALD, NCOA7, NFKBIA, NUTF2, OPRL1, OR5AS1, OTOF, P3H1, PAK1, PFDN2, PFKFB2, PFN1, PGLYRP4, PIK3C2G, PIWIL1, PKP1, PLSCR1, POPDC2, POU2AF1, PPIE, PPM1F, PRKACA, PTK2B, PTPN12, RAB8A, RAPGEF2, RASAL1, RBM22, RBPJ, RHOA, RHOBTB3, RPS6KA2, RSPO1, SEMA6D, SHC1, SIRT4, SLC39A14, SLC39A5, SLC7A7, SNAP29, SSH1, SYT1, TAB1, TENT4A, TP63, TPM1, UBQLN1, USP14, WDR33, XRCC3, YRDC, ZFPM1, ZSWIM2

Column: NIHMS1554664-supplement-Sup_DataSet_4.xlsx-GO_MS_FB-Unnamed_48
Genes (129): ADIPOQ, APLP2, APOA4, APOC1, ATP2A3, ATP6V0B, ATP6V1B1, AXL, BIN1, BPTF, BRD3, CA4, CCL2, CCNB1, CCND1, CD80, CDC73, CDK5R2, CHI3L1, CNR2, COX6B1, COXFA4L3, DAB2IP, DDB1, DOCK4, EGLN1, ESR1, FBXL5, FCGR1A, FDX2, FGB, FLT1, FOXP1, FSCN3, FURIN, FZD4, GADD45A, GRIP1, HOXA5, HSPD1, IFT20, IL6ST, ITGB8, KCNAB2, KCNJ13, KCNN4, KIF14, KLHL20, LARS1, LEF1, LLGL2, MALT1, MAPK1, MDH2, MGME1, MOCS1, MT3, MTMR2, MYF5, MYO3B, NCOA1, NECTIN4, NFKBIA, NKX3-1, NPAS4, NR1H2, NUDT16, OR5P3, PARD6A, PFN2, PIK3CD, PKD2, PLCB3, PLXNC1, POGLUT3, POLN, POLR1E, PPM1F, PRDM16, PRELP, PSEN1, PTPN11, RAB10, RAB11FIP5, RAC1, RCHY1, REXO2, RPS6KA2, RTEL1, RTN2, S100A9, SKIC8, SLC11A2, SLC17A7, SLC25A2, SLC2A9, SLC39A6, SLC6A20, SLC8A1, SMAD3, SMARCA4, SPAG6, SRF, SSH1, SSPN, ST20-MTHFS, STARD5, SUN2, SYK, TADA1, THG1L, TMEM109, TNFAIP1, TPM1, TRMT9B, TRPM4, UFSP2, URI1, WBP11, WDPCP, WNK4, WNT5A, WNT7A, XBP1, XDH, ZMIZ1, ZMYND8, ZNRF2, ZPBP2

Column: NIHMS1554664-supplement-Sup_DataSet_4.xlsx-GO_MS_FB-Unnamed_49
Genes (122): ACTN2, AFG1L, ALDOA, ALKBH8, APOD, ARSA, ATP8B3, BMI1, BPHL, C1QTNF4, CBL, CCL8, CCNH, CD36, CDH18, CDK5, CHERP, CHKA, CLASP1, CNOT6L, COL13A1, CORO1A, COX7C, CRB3, CREB1, CRK, CYP20A1, DCLK1, DGCR8, DKK2, DNPH1, DOCK1, DRD4, DSC2, DYRK1B, ECHDC1, EFNB2, FBXO7, FGF12, FIG4, FOLR1, FOXB1, GABRA5, GGA2, GLMN, GRB2, GTF2H3, HCK, HCN4, HDAC3, HSP90AA1, IQGAP1, KAT2A, KAT6B, KCNA7, KCNJ2, KCNQ4, KDELR1, KDM3A, KLF4, LAT, LIMD1, LIMK1, MAK, MALT1, MAVS, MCAM, MEOX2, MOBP, MYBPC2, NECTIN4, NEDD9, NODAL, OR5P2, PANK2, PARP10, PC, PDGFB, POLR3G, PPARGC1A, PPP1R1A, PRKACA, PRPF19, PSMC6, PTK2, PTPN4, RAB10, RAB31, RAC1, RRBP1, RUVBL1, S100A1, S100A12, SCN5A, SCRIB, SERINC5, SHQ1, SIX4, SLC17A5, SLC24A1, SLC25A19, SLC9A2, SNCA, SNX33, SPTB, SSTR2, SSX2IP, STK4, SURF1, TAF4, TAF4B, TCF12, TFR2, THUMPD3, TMED2, TOP2A, TRPM2, TRPM6, TRPV5, UBE2T, WDR12, ZFP36L1

Column: NIHMS1554664-supplement-Sup_DataSet_4.xlsx-GO_MS_FB-Unnamed_50
Genes (123): ABI3, ACR, ADD1, ADORA2A, AGT, AHNAK, ALKBH5, AOAH, ATP1A3, ATP6V1F, BRPF1, CAMK1, CAPZB, CCDC78, CCL1, CCL19, CCT6A, CCZ1B, CD226, CD59, CD81, CDC42, CDK9, CDKN1B, CILK1, CRAT, CRIPTO, DAO, DEFA6, DHRS7B, DLAT, DPM3, ELANE, ELMO1, EP300, FDX1, FHL2, FKBP1A, G6PC1, GALNT16, GCM1, GJB6, GLI3, GRIN2A, HIP1R, HSD17B2, HYAL1, IDE, IL12B, ITGB1, KCNC4, KTN1, LAYN, LGMN, LIMS1, LRP2, LYN, MAP3K10, MAPK3, MARK2, MGARP, MYBBP1A, MYO10, MYOCD, NARS1, NBEA, NEK2, NFKBIA, OR5D18, P4HA1, PCCA, PCDH9, PCSK9, PDE5A, PDPR, PER2, PHACTR1, PIAS2, PLA2G10, PML, POFUT3, POLE4, PPCS, PRMT2, PTGES3, PTPN11, RAB3A, RAB3B, RAD51AP1, RAD51B, RBM22, RELA, RNASE1, RNF125, RPA1, RPH3AL, RPRD1A, RTN4RL2, SALL4, SEMA5A, SETD2, SLC2A5, SLC7A13, SMYD3, SP4, SREBF1, SRI, TET1, TGFB3, TGFBR1, TLE3, TNPO2, TSG101, TUBB2B, TWIST1, UBE2E1, UQCRFS1, USP33, UTP4, VDR, WDR1, XPR1, ZMAT4

Column: NIHMS1554664-supplement-Sup_DataSet_4.xlsx-GO_MS_FB-Unnamed_51
Genes (120): ADD1, AGL, AGT, AJAP1, APBB1IP, APOBEC1, ATP1B1, ATP1B3, B3GNT3, BCL2L10, BMP7, CACNG5, CALCA, CALN1, CANX, CASQ1, CCL22, CD226, CHAC1, CHPT1, CNOT2, COL1A1, COPE, COX4I2, CUTC, CYCS, DAB1, DYNLT1, E2F3, ENG, FOXC2, FOXH1, FTO, GATA6, GEMIN2, GOT2, GSK3B, H3-3B, HNRNPD, HVCN1, HYAL1, IFT57, INSIG1, IRS2, KCNK1, KCNN1, KCNQ4, KCTD16, KDM2B, KLHL2, KPNB1, LCN12, LHX2, LIN7A, MAP2, MBL2, MBP, MCAT, ME3, MTTP, MYRIP, NCBP2, NCK1, NDUFAF1, OR9Q1, PAPOLG, PARP6, PDE6C, PHACTR3, PICALM, PINK1, PKD2, PRKRIP1, PSME2, PTEN, PTGIS, PTK2B, PTPN22, RASA1, RBBP8, RELA, RIOK3, ROCK2, RPA1, RTF1, RUVBL2, SCAMP1, SCP2D1, SELENBP1, SERPINB6, SERPINH1, SH3BP5, SLC37A4, SLC6A5, SLIT2, SRF, SRRT, STK10, STRN, SYNGR1, TAF3, TAF6L, TELO2, TERF2, TFEC, THY1, TIPIN, TMEM43, TP53, TRAF6, TRHDE, UBB, UBE2K, VDR, VRK1, WDR1, WDR48, WNK2, YARS1, ZFP36L1

Column: NIHMS1554664-supplement-Sup_DataSet_4.xlsx-GO_MS_FB-Unnamed_52
Genes (122): ACKR1, ACTN1, ACTN2, ACVR1B, ALPK1, AOX1, AP1S1, ARAP1, ATP4A, ATP6V1E1, ATP8A2, BARHL1, BBOX1, BIN1, BMPR1A, BRD7, BUD31, CACNG4, CALM2, CAMK2D, CAT, CBFA2T3, CCL17, CCNH, CLNS1A, CLTC, CNGA3, CNOT2, CORO1C, CPNE3, DPYSL3, EGF, EIF4G1, EMC1, EPB41L1, EPRS1, FBXO45, FGF3, FUT7, GALNT3, GCSAM, GLRX, GRB2, HEYL, IGHMBP2, ILK, INPP5K, ITCH, ITPKA, KCTD8, KDM2B, KHDRBS3, LEF1, LHX3, LPCAT3, LRP4, LTBR, MALT1, MAPK14, MAPK3, MED23, MYO18A, NCAM1, NEDD4, NR2F2, NUP37, NUP50, OPALIN, OR9Q2, OXA1L, P4HA3, PARD6A, PCDH1, PDGFB, PF4V1, PFN1, PIK3C3, PIK3CA, PKD2, POLR2D, POU2F1, PPM1F, PRKCA, PTGS2, PTPN1, PYGB, RAE1, RBPJ, RHOD, RNF185, RPS6KA5, RTN2, RTRAF, SKIC8, SLC19A3, SLC30A3, SLC36A1, SLC43A2, SLCO1B3, SMAD7, SQSTM1, SRSF12, STIM1, STK4, SUMO1, TAF1A, TBX5, TLR6, TOE1, TOP1, TP53, TRAK2, TTBK1, UAP1, UBE2L3, UBE2O, VPS4B, WASF2, WNT7B, XPO1, YEATS2, ZNF354B

Column: NIHMS1554664-supplement-Sup_DataSet_4.xlsx-GO_MS_FB-Unnamed_53
Genes (119): AAAS, ACTR2, ADCYAP1R1, AGXT, AQP1, ARHGAP18, ARL6IP5, ATP2A3, ATP5F1E, B4GALT1, BST1, CAB39, CAMK2D, CASP9, CCT8, CD83, CDHR2, CDK2, CDK5R1, CHMP3, CHRD, CHRNE, CLN3, CLTC, CNOT6, CNOT9, CNTFR, COX4I1, CSK, DBF4B, DCAF1, EEF2, EMC6, EML2, FCER1A, FCER1G, FERMT1, FFAR4, FGF4, FXYD5, GATA3, GGT7, GNB5, GPLD1, GPX2, GTF2H2, HAND1, HCN4, HEATR3, HM13, HNRNPU, HPN, IFT20, ITGA8, ITGB1, JCHAIN, JSRP1, KCNIP2, KCNJ2, MAP3K13, MEAF6, MED30, MEGF10, MGAT4C, MTMR3, MUTYH, MYOCD, NDE1, NDUFA9, NPC1, NPTN, NRAP, OR5W2, ORC3, PARK7, PCGF5, PDE2A, PEAK1, PIK3R4, POLR1G, POLR2D, PSMC5, RAB6A, RAD54B, RASSF2, RFC3, RNASE3, RNF125, RNF8, RTN4, RWDD1, SBF1, SETD6, SF3B2, SGCE, SLC16A10, SLC31A1, SLC37A2, SLC3A2, SMAD3, SSX2IP, STK4, TACR1, TDO2, TEC, TGFB1, TIA1, TLE4, TLR9, TNRC18, TPH1, TRAF6, TRMO, TRPV4, TULP3, TYRP1, UBE2D4, UQCRB, VAMP1

Column: NIHMS1554664-supplement-Sup_DataSet_4.xlsx-GO_MS_FB-Unnamed_54
Genes (119): ABCG5, AKT1, ANK2, ARID1A, ARPC3, ATP1B1, ATP5MC2, AURKA, AVP, B4GALNT4, BCHE, BCL2A1, BLM, BST1, CALCA, CAV1, CCR6, CCT8, CEACAM6, CNTN2, COX6A2, COX8A, DMAC2L, EAF1, EDF1, EGLN3, EMC4, ERC2, ESR1, FAP, FAT3, FBH1, FGF9, FLNC, FMNL2, FN1, FRY, FXYD1, GNA12, GNMT, GTF2E1, HEY2, HMOX1, IFIT5, IGFBP3, IL6, ITCH, KAT8, KCNJ5, KCNN4, KDM5B, KEAP1, KHSRP, KIF17, KIRREL1, LRP1, MAEA, MIF, MKKS, MRPL44, MYD88, NCOR2, NFKBIE, NKX3-1, NUAK1, NUP188, NXF1, OR14I1, PAK2, PDCL, PKD2L2, PLEK, PLK2, PLOD2, POLR2K, PPARD, PPT1, PRKACB, PRKN, PTPN22, PTPN3, RAB34, RAD1, RBPJ, RCC2, RDH16, RFWD3, RNASE6, RXRA, SCN1B, SEMA3A, SEMA7A, SERINC2, SH3GL2, SLC25A17, SLC29A1, SLC37A4, SLC39A12, SLN, SMAD7, SPAG5, SPHK1, SPRY2, SPX, STIL, SYS1, TACR2, TAF10, TAF1B, TBX15, TENT4B, TLR9, TLX1, TMEM59, TRADD, UGT1A1, VAPA, VAV2, ZMYND15

Column: NIHMS1554664-supplement-Sup_DataSet_4.xlsx-GO_MS_FB-Unnamed_55
Genes (115): ABCA8, ACADL, ADD2, AGL, ALMS1, ARF1, ARL6IP1, ATP2A2, AXIN2, B3GALT5, BIN3, BIRC2, C1QTNF2, CACNA2D1, CACNG6, CALR, CAMK2A, CASQ1, CD3G, CDKN2AIP, CDO1, CERK, CLASP1, CNOT12, CNOT4, CNTN2, COX6B1, CRYAA, CYP27C1, CYP2E1, DCHS1, DLX5, DROSHA, EAF2, EBF3, ECT2, EDEM2, EFNA5, EGF, ELAPOR1, ENPP2, EPAS1, ERCC5, ETFA, FBXL2, FGF23, FGFR1, FUS, GAS2, GATA3, GCK, GPR183, GRM7, GSTO1, HMGN3, HNF1A, HSP90AB1, IFT46, IL23A, ING5, KCNJ8, KDM8, KIF25, KPNA3, MAPK3, MARK3, MTDH, MTTP, MYH7, MYO15A, NARS2, NDUFV2, NEDD9, NR2E1, NTRK3, OR8A1, OSTF1, OTOF, OTOR, PCGF3, PDHA2, PHB1, PHGDH, PI4KA, PLCG2, POLR3GL, POU3F2, PRKAA1, PSEN1, RAB11B, RAPGEF2, RAPGEF3, RASSF2, RELB, RHOT2, RPS6KA1, RTEL1, RUNX1, SEC23IP, SLC9A5, SRI, STAMBP, STUB1, TAB1, TAF5, TCF4, TFDP2, TICAM2, TMED2, TNS1, TP53, TRIP4, VAC14, XPA, YWHAZ

Column: NIHMS1554664-supplement-Sup_DataSet_4.xlsx-GO_MS_FB-Unnamed_56
Genes (113): ABI2, ADAM19, ADD2, AGT, AGTR1, AKR1C1, ALKBH8, AMBRA1, APOD, ARHGDIA, ARPC5, ATM, ATP6V1B1, AXIN1, BRIP1, CACNA1C, CALM2, CALR, CAMTA2, CARD11, CD79A, CDC42EP2, CDH16, CEP250, COX5B, COX7C, CSGALNACT1, CSNK2A1, CTNNB1, DHX32, DLG1, DOCK5, DOHH, DRD1, DSP, DYNLL1, EMC8, ENPP2, EPB41L2, FGB, GADD45A, GLDC, GLOD4, GOSR2, GRB10, GTF2E1, GTF2F1, HDAC1, HES5, HPD, IL4, IRAK3, KCNJ2, KCNT1, MAP2K7, MAP3K12, MAPK14, MED13, MTMR3, MYH7, MYL4, NBN, NEK11, NFIB, NUTF2, OR5AC2, PCBD2, PCSK5, PCTP, PDCD6, PEMT, PIK3C3, PMAIP1, POFUT2, POLK, POLR1E, POLR2K, PRLR, PRMT2, PTPN6, PTPRC, PYCARD, RNF13, RSPO1, S100A7A, SEMA3A, SENP1, SIRT1, SIX1, SLC13A5, SLC25A22, SLC5A7, STEAP2, STMN1, SUCLG1, SYVN1, TADA3, TCF21, TMEM9, TNFSF15, TRIAP1, TRIM32, TRIM66, TRPM5, UBP1, VASP, WASF1, WDR35, WDR59, WDR93, WDTC1, WNT1, ZFYVE21

Column: NIHMS1554664-supplement-Sup_DataSet_4.xlsx-GO_MS_FB-Unnamed_57
Genes (110): ALDOA, ALKBH4, ANKRD1, APOA1, AREG, ARL2BP, ARPC2, ARRB2, ATF2, ATP6V1F, B3GLCT, BARHL1, C1QBP, C3AR1, CACNA1S, CALM1, CCR6, CCT3, CDC14A, CDKN2D, CDKN3, CMTM6, CNOT6L, CPPED1, CRABP2, CTSH, CYP26C1, CYP2E1, DHRS7C, DLG1, DNM2, DPYSL3, DTX1, DYNC2I2, EDNRB, EEF2, EVPL, EXOC8, EXT2, FLRT3, FOXH1, FRYL, G6PC1, G6PC3, GLRX5, HACE1, HAO1, HAX1, HLF, HMGA2, HSF1, IL5, KAT5, KCNJ10, KNL1, KRCC1, MADD, MKNK1, MMACHC, MYLK2, MYLK3, NACC2, NCEH1, NR3C1, NRG3, NRP1, ODC1, OR14A16, PAK1, PAPOLA, PAX2, PCDH7, PKD2L1, POLM, PSME1, PTK2B, PTPRS, RAB18, RAB21, RNF207, SERPINE1, SFPQ, SH3BGRL3, SLC12A4, SLC2A8, SLC38A2, SLC47A1, SLC9C2, SMARCAL1, SMARCB1, SOCS2, SRC, SSRP1, STK11, STUB1, STXBP3, TAF6L, TGM3, THUMPD2, TNFRSF10A, TNFRSF14, TOP1, TRPC1, TRPM7, UCN, USP47, WDR1, XRCC3, ZAP70, ZFP91

Column: NIHMS1554664-supplement-Sup_DataSet_4.xlsx-GO_MS_FB-Unnamed_58
Genes (107): ACOT8, ACTN4, ACTR3, ACVR1, ADAR, ANKRD1, ARID3A, ARPC5, ATG16L1, ATP6V1G1, BCL6, CAV1, CCN2, CCND2, CHRNA10, CHUK, COPS8, CORIN, CST9, CUL4A, CYGB, CYP2J2, DTNA, EDN1, ELK3, EPB41L2, EZR, FGF6, FGFRL1, FOXP1, FSCN1, FUT4, FXN, FYCO1, GDF5, GEMIN2, GLI3, GOLGA4, GTF2B, HSPA8, IFT43, ITPK1, KCNJ3, KCNS1, KIF5B, LDB1, LEPR, MAPK1, MED16, MEFV, MICAL1, MOCS3, MOK, MSL2, NPPB, NR5A2, OR8B8, OSBPL9, PARK7, PDPK1, PIF1, PLA2G7, PLXNA2, POU4F1, PPP1R13L, PRELID3A, PRKACA, PRKCD, PRNP, PSEN1, PTH, RANBP1, ROBO1, RPP30, RPRD2, RSAD1, SCYL1, SELENOS, SERPINA5, SH3BP1, SLC25A38, SLC36A4, SLIT1, SMAD7, SMARCD2, SNAP23, SNCA, SRL, STC1, STK3, SULF1, TAF6L, TAOK2, TCF4, THBS4, TNKS, TP53RK, TRPM3, TRPS1, TRPV5, TUBGCP3, TXNRD2, VPS18, YARS2, YWHAE, ZGLP1, ZNF639

Column: NIHMS1554664-supplement-Sup_DataSet_4.xlsx-GO_MS_FB-Unnamed_59
Genes (110): ACTN2, ADCY3, AKAP8, ALDOB, ALG11, ALOX15, ANXA1, ARHGDIB, ATP1A1, ATP8B2, BANP, BRDT, BTBD10, CAMK2D, CCR5, CD86, CDC25C, CEACAM1, COX4I2, CRY2, CSNK1G3, DCT, DEFB103A, DIAPH1, DLG1, DNMT3A, DSCAM, DSP, ERCC3, EXOSC9, FBXO6, FGB, FGF9, FMN1, FOLR1, G3BP1, GALNT1, GRPEL2, HAX1, HNRNPU, IFT81, IGF2R, ISCA1, ITGB1BP1, ITGB6, JUP, KAT2A, KCNA1, KDM3A, KLHL42, LAT, LHX2, LRRK2, MAPK3, MED20, MTA2, MTMR9, MYO3A, NANOG, NDUFA12, NEUROD1, NIPSNAP2, NOB1, NOD1, NRBP1, NRIP1, OR11L1, OSCP1, P2RX5, PFKM, PPAT, PPM1A, PRKCG, PTGS2, PYCARD, RAB10, RAB21, RAB2A, REPS1, RTCB, RUVBL1, SARAF, SIX4, SLC12A5, SLC15A4, SLC25A18, SLC25A26, SLFN11, SLIT2, SNRPD3, SRD5A1, SRM, SRPK1, STK17B, SVIP, SYK, TERT, TLR9, TNNI1, TRDN, TUBGCP6, UBR5, VCP, VLDLR, VPS4B, WAC, WARS1, WNT5A, ZFP36, ZNF541

Column: NIHMS1554664-supplement-Sup_DataSet_4.xlsx-GO_MS_FB-Unnamed_60
Genes (106): ABCA5, ABCG8, ABI1, ABLIM1, AKR1B1, ANK2, APC2, APEX1, ARL6IP5, ATP6V1E1, AXIN1, BRAP, C10orf90, C8G, CALM3, CAMK4, CAMSAP3, CAPZB, CCAR2, CCL20, CCNT2, CDC5L, CDKN1B, CENPO, CFDP1, CHERP, CLEC4E, CNOT11, COPZ1, COXFA4L2, CPNE5, CREB1, DLL4, DOCK5, DUOX1, DYSF, EDEM1, EGLN1, EGR1, EIF2B1, EPHA5, FBL, FHL2, FOXP1, GADD45A, HAAO, HIF1A, HMBOX1, HSP90AB1, HSPB7, IDH3A, IFI16, ILK, ISG20L2, ITGA4, KCNC1, KCNK15, KCNN2, KCNQ2, KCNQ4, LHX3, LILRA4, LONP2, LRAT, LRIF1, MAN2B1, MAPK1, MIGA2, NDC80, NDUFB9, NOP53, OR5B17, PCDHB1, PEX2, PHF12, PLA2G4A, POLR1B, PPP1R3A, PRKACB, PSAP, PTPRC, PTRH2, PYGO2, RAB18, RELN, RFX4, RIGI, RNF40, RPL15, RPTOR, RUVBL1, RYR1, RYR2, SERINC4, SGF29, SGO1, SIX1, SLC47A1, TAB1, TGFB1, TGFB3, TIMM10, TMEM67, TRPV6, TTC21B, ZMAT3

Column: NIHMS1554664-supplement-Sup_DataSet_4.xlsx-GO_MS_FB-Unnamed_61
Genes (105): ABCA12, ACTN2, ADH5, AGMAT, ANKRD54, APP, ATP2A1, ATP6V1C2, BAX, BIRC5, BTG2, BUD31, CCDC88A, CCNT2, CCT2, CDC25B, CDC37, CDK5R1, CDKN1A, CHMP4C, CIB2, CLEC4D, COX4I1, CRK, CTDNEP1, CTSH, CTTN, CUL4A, CXCR4, CYP27A1, DAB2, DAB2IP, DEFB103B, DERL3, DMAP1, DSCAML1, DVL1, DYNLRB1, E2F3, FA2H, FGD5, FLT3, FOLR2, G3BP1, GATA3, GSK3B, GTF2A1, GTF3C3, HAP1, HIF1A, HNRNPM, HTRA2, IL36R, ITGB5, KCNC1, KCNK17, LDB1, LDLRAP1, LYN, MAP2, MISP, MTHFD1, MYL3, NAPA, NOP53, NOX4, NTRK2, OR5H2, PARK7, PARP9, PAX3, PDGFC, PHKG2, PIN1, PLK3, PLS1, POU3F3, PPARGC1A, PTGES2, QTRT2, RAB35, REN, SCN2B, SDHAF2, SGK3, SLC12A7, SLC22A3, SLC2A1, SLC36A3, SLC37A2, SNAP29, SYF2, TACR1, TACR2, TARS2, TATDN1, TBC1D30, TEP1, TRAF2, TRPM4, TUBGCP2, TXNRD3, TYW5, USF1, ZNF326

Column: NIHMS1554664-supplement-Sup_DataSet_4.xlsx-GO_MS_FB-Unnamed_62
Genes (103): ACADM, ACSL1, ADAM10, ADGRG1, ADH5, AGTR1, AKT1, APOA2, ASPH, ATG16L1, ATP1A4, ATP5IF1, B4GALT5, BMP10, C1QBP, CAPZB, CCZ1, CD19, CDC37L1, CDC42SE2, CEP85, CHD1, CRK, CTSB, DNM2, DPM2, DSTYK, EHMT1, ERCC3, FDX1, FN1, GATA3, GGA1, GNAO1, GNB3, GRIN3B, HAS2, HBEGF, HDAC1, HIF1AN, HOXC9, HTATIP2, ID2, IFT52, IL18, IMPDH1, ITPR1, JAZF1, KLHL24, KPTN, MACF1, MAEA, MAP3K4, MLYCD, MT3, NDUFA9, NDUFC2, NECTIN3, NR2E1, OR5B21, OSBPL10, PAK1, PDHB, PDS5B, PIN1, PLCB4, PLEC, PNRC1, POLN, POLR2E, PPIB, RHOT1, RIPK2, RPA2, RPS5, SATB2, SCN2A, SLC2A12, SLC36A2, SLC6A5, SLC7A11, SLC8A2, SMTNL1, SORBS3, SPRY2, SRI, TAF10, TAF3, TAF7, TBL1XR1, THOC5, TLE4, TMEM175, TNPO2, TOM1, TP53, TRIM24, TRIOBP, TRMT10A, UGT1A9, XRCC3, ZBTB7B, ZNF385A

Column: NIHMS1554664-supplement-Sup_DataSet_4.xlsx-GO_MS_FB-Unnamed_63
Genes (102): ABCG1, AGL, ALKBH3, ALKBH8, ANP32E, ANPEP, ARHGAP35, ATF4, ATP10D, ATP1A1, ATP5MC2, ATP6V1B2, ATP7B, BIN1, BIRC2, CACNA1C, CACNG5, CD28, CDH5, CHAF1A, CHD1, CHMP2A, CHRNB4, CORIN, CYCS, DDX54, DECR1, DERL1, DVL1, DYNC2I1, FAT1, GALNT2, GJA1, GNAO1, IKBKB, IL1R1, INO80, IWS1, KCNC1, KCNC3, KCNIP3, KDM4C, KL, KRT17, MAP2, MAST2, MERTK, MMAB, MUL1, MXI1, MYBBP1A, MYPN, NME8, NR3C1, NR5A2, OR5L2, P2RY6, PICK1, PIK3R2, PKD2, PLA2G2D, PLAGL1, PLN, POU4F2, PPM1A, PRKN, PTK2, PTK2B, PTTG1IP, PUF60, RAB10, RAB21, RARS2, RHEB, RIC8B, RPL26, RUVBL2, SAMHD1, SEC24A, SF3A1, SLC13A3, SLC3A2, SLC6A9, SMAD3, SNX5, SOS1, STK4, SUPV3L1, SYNGR1, TAF10, TAL1, TATDN1, TFAP2A, TMEM198, TNFRSF10A, TXNRD1, UGT1A1, UNC5B, UQCRB, VAMP2, VTN, XBP1

Column: NIHMS1554664-supplement-Sup_DataSet_4.xlsx-GO_MS_FB-Unnamed_64
Genes (103): ABCA2, ABI2, ADORA1, AHSP, AIP, AKR1C4, AP2M1, APOA1, ARFGEF3, ARID1A, ATF2, ATP1B2, ATP6V0D2, ATP6V1D, AXL, BCL2, BCL2L11, BDP1, BPNT2, C1QBP, CACNG4, CADM1, CALM2, CDK2, CDKN2A, CFAP410, CFAP61, CHMP1A, CLDN7, CYP1A1, CYP1B1, DAAM1, DNAJB6, E2F7, EIF2AK1, EP400, FZD9, GJA1, GSK3B, GYG1, IFT22, INO80, ITGB1BP1, ITLN1, KCNJ13, KLB, KLHL3, KMT5A, LEO1, LHX3, LPIN2, LPXN, MAP4K1, MAPRE3, MAPT, MYO7A, NEBL, NLRC4, NOS1, OLFM3, OR4E2, OSCAR, PABPN1, PARP2, PCBD2, PFN1, PKN1, PREB, PRKAA1, PTPRD, RAB10, RAB22A, RBBP4, RDX, RECQL4, REM1, RNF168, RPL22, RPP30, RYR2, SALL4, SDC4, SGTA, SLC25A25, SLC25A32, SLC30A1, SLC6A17, SLC9A5, SNRPD3, SOS1, SPATA2, STAT3, SUCLG2, TAF12, TCP10L, TEK, TERF2, TET2, THY1, TIMP3, UGT1A8, WNT5A, XDH

Column: NIHMS1554664-supplement-Sup_DataSet_4.xlsx-GO_MS_FB-Unnamed_65
Genes (102): ABITRAM, ACP5, ADM, ALB, AP5S1, APOE, ARHGAP17, ARL6IP1, ATP5MC3, ATP7B, AURKA, BIRC2, CACNA2D1, CARD8, CCL7, CD58, CD59, CDKN1A, CENPU, CHMP5, CORO1B, COX5B, CRADD, CYP2C9, DLG1, DMPK, DNASE1L3, E2F6, EPAS1, ESS2, F2, FBXO11, FERMT1, FIGNL1, FKBP1A, FOLR2, GALNT13, GATA3, GLI3, GON4L, GRIA2, HAUS8, HNRNPA1, IL5, KAT2A, KCNA5, KDSR, KIF1C, LRRK2, MKKS, MORF4L1, MTMR9, MUC1, MYLK2, NCOA3, NDST3, NFKBIA, NIPBL, NME2, NUDCD2, NUP98, OR5H6, PARP2, PCM1, PDILT, PFKL, PINK1, POFUT1, POLR2G, POLR3F, PPP3CA, PRKCE, PTPN1, PXN, RHBDD3, RNF31, ROBO2, RPP30, RPSA, RRP1B, RYR3, S100B, SCAP, SDHD, SHC1, SHH, SLC25A29, SLC25A4, SLC9A1, SLC9A2, SMAD9, SPPL2A, SSH1, SURF1, SYT11, TCF21, TRIP11, TRPT1, UCN, UQCRH, VAT1, ZFYVE27

Column: NIHMS1554664-supplement-Sup_DataSet_4.xlsx-GO_MS_FB-Unnamed_66
Genes (99): ACTN2, AGPAT5, ARAP3, BNIP3, CCL2, CCM2L, CD207, CD48, CD81, CDK1, CDK5RAP3, CENPH, CNOT1, COL6A1, CTTN, CXADR, CYP2C8, DCAF1, DNAJC5, ECH1, ESYT1, EXO5, FBLIM1, FGFR4, G2E3, GDPD3, GJA1, GPAM, GSK3A, HOXB9, ICAM1, ID1, KCNC3, KIF1A, KIF3A, KLHL14, LEO1, LEPR, LRP1, LRPAP1, LTBP4, MAEA, MAP2K2, MCRS1, MEF2D, MEN1, MIB1, MMD, MPC2, NDUFS2, NDUFS3, NOS1AP, OR5H1, P2RX7, PCDHB13, PHKG1, PLBD1, POU2AF1, PPT1, PRNP, PSMC6, PTK2B, PTPRO, QTRT2, RAB3GAP1, RAE1, RAPGEF3, RIOX2, RPS26, SBF2, SEC61B, SETD5, SLC2A8, SLC6A5, SLC9D1, SNTA1, SNU13, SOX4, SPRY2, SRRM4, SULF2, SUMO1, TAF1L, TIAM1, TOM1L1, TOMM20, TRIB1, TUT1, TUT4, UGT1A7, UNC13A, USP7, VRK3, WFS1, WIPF2, YWHAB, ZC3H12A, ZP3, ZW10

Column: NIHMS1554664-supplement-Sup_DataSet_4.xlsx-GO_MS_FB-Unnamed_67
Genes (101): ABCA1, ADRA1B, AKR7A3, AKT2, ANXA1, ARL6IP1, ARTN, ATP2B2, ATP6V1G1, AURKC, BAIAP2, CALR, CAMTA2, CAV1, CCL8, CCNK, CEBPB, CH25H, CHMP2A, CHRNA2, CMA1, CNGA4, CNOT1, COL5A3, COL6A2, COX8A, CR2, DGKQ, DRD3, DVL1, EIF2B1, ENDOD1, EXOC1, FABP3, FERMT1, FGFR1, FITM1, FRS3, GRXCR1, GSTM2, HECTD1, IFNA2, ITGB3, JAG1, JMJD1C, KAT6B, KCNC4, KLHL12, KLHL42, LDLR, LRP8, LRRC15, MANBA, MAP1B, MAP1S, MSL1, MTERF3, NET1, NOX4, NUDT21, OR5K2, PCDH18, PDPN, PGM2L1, PITPNC1, POLR2F, POLR2G, PPARGC1A, PPP1R15A, PRIMPOL, PSMD9, PSME2, PTK2B, RALGPS2, RBBP8, RBPJL, REV1, ROCK2, SIRPB1, SKAP1, SLC25A38, SLC2A13, SLC8B1, SLC9C1, SMARCA4, SMPD3, SOD1, SRC, TAL1, TNNC2, TRIAP1, TRPM1, TSEN2, UFM1, VIL1, VSTM2L, YY1AP1, ZBTB14, ZBTB17, ZNF385C, ZNF768

Column: NIHMS1554664-supplement-Sup_DataSet_4.xlsx-GO_MS_FB-Unnamed_68
Genes (98): ADIPOQ, ARHGAP1, ASCL3, ATP1A4, ATP6V1G3, AURKA, BAIAP2L2, BLM, BRAF, CACNA1D, CACNG8, CAMK2D, CCL1, CD46, CD55, CLEC4A, COX17, COX5A, CPPED1, CRYAB, CSF3R, CTSC, DDX17, DHRS3, DLG4, DNAJB8, EDN1, EEF1A2, ELK3, ESPNL, ETFB, EXOC8, FGF9, FGFBP1, GCC2, GJA1, GRK2, H3-3B, HK1, HMGB2, IL3, INSM1, IRAK3, IRS1, ISG20, KCNQ4, KDM2A, KIF3A, KLHL41, KRAS, LGR4, LRP4, LZTS2, MDM2, MED13, MT3, MVB12A, MYH7, MYOM1, NAPRT, NKX3-1, NOD1, NOS1, NR2C1, OR5K1, PDE1B, PIK3CA, POLR1E, PRKACG, PRMT1, PSEN1, PTPRT, RAMP3, RFFL, RNF6, RPGRIP1, RTN1, SFMBT2, SLC19A1, SLC35B2, SMAD7, SPTA1, SUPT3H, TADA3, TCEA2, TET1, TFAP2E, TGFB1, TRERF1, TRIP6, TRMT44, VAMP4, VAPA, WDR43, WRN, YES1, YIPF2, ZC3H12C

Column: NIHMS1554664-supplement-Sup_DataSet_4.xlsx-GO_MS_FB-Unnamed_69
Genes (96): ADCYAP1R1, ADD1, ALKBH3, AOX1, APOA2, ASPHD1, ATP5F1A, AXIN1, BBS12, C1QBP, CDC23, CHL1, CLEC3B, CNOT2, CNTFR, CORO1A, CRY2, CSNK2A1, CXCR6, DCHS2, DLC1, DMTN, DUSP22, EIF2AK4, ERCC4, EYA1, EZR, FAHD1, FDX2, FLOT2, GRB2, HAAO, HMOX2, HNRNPK, HSPA8, HTT, HUS1, IFNA8, IL22RA2, JUP, KCNH3, KCNJ10, KCNMA1, KPNA3, KPNB1, MAP1B, MAP3K20, MAST1, MEF2C, MIB1, MIP, MLLT3, MYLK4, MYO1B, NAPSA, NR5A2, ODF2, OR5H15, PAN3, PCOLCE, PDSS1, PF4V1, PGM2, PHB1, PINK1, PLCG1, PLK3, PLPPR2, PNPT1, PRKG1, PRTN3, PSMC3, RGS4, RNF207, RRAGC, RTCB, SARDH, SGIP1, SH3GL1, SLC15A3, SLC15A4, SLC22A1, SLC27A2, SLC2A5, SLC9A1, SOX4, SULF1, SYT4, TAF7, TEK, TGFB2, TPX2, USP53, WDR4, WDR5, YWHAH

Column: NIHMS1554664-supplement-Sup_DataSet_4.xlsx-GO_MS_FB-Unnamed_70
Genes (93): ABCG1, ACTG1, ACTN4, ACVR1C, AKAP7, ANAPC5, AP3B1, ARPC2, ATF6, ATP1B1, ATP2A2, ATP5MC3, BPNT2, C7, CASS4, CAV1, CBLC, CD81, CDK5RAP2, CDK5RAP3, CHAF1A, COTL1, CR1L, CST3, CTBP2, DBH, DCDC2, DFFA, DHTKD1, E2F8, EFHC1, EN2, ENDOG, EPB42, FBXL19, FGF20, FGF23, FOXF1, FOXP2, G6PC3, GAB1, GCDH, GHSR, GREM1, GTF2H2C, GTF3C4, HSD17B12, ICAM1, ING4, ITFG2, KAT2A, KCNE2, KCNMB4, LIPC, MAP3K1, MYO1E, NCBP1, NDUFS4, NGF, NPM1, NUP54, NUTF2, OR5H14, P2RX7, PAPSS1, PARD6A, PARS2, PCDHB11, PHYHD1, PKP1, PLGRKT, POLR2L, PTGS1, PTK2B, RHBG, SFN, SLC25A22, SLC47A1, SLC9A4, SP2, SRC, TANK, THBS1, THOC5, TOMM40L, TPH2, TRRAP, TTBK1, UGP2, VAMP8, VASP, VPS35L, VPS4A

Column: NIHMS1554664-supplement-Sup_DataSet_4.xlsx-GO_MS_FB-Unnamed_71
Genes (94): AGAP2, ALDOA, AMD1, AMN, ASAP3, ATP5PF, ATP6V1C2, ATP8B4, AXL, BANF1, BIRC5, BLOC1S1, BST1, CASQ1, CASQ2, CHRM3, COX11, CREB1, CRK, CRLF3, CSGALNACT2, CYP11A1, DDX54, DENND1A, DNM2, DSP, DVL1, EPX, ESRP2, FGD3, FGF5, FRK, GTF2F1, HAUS2, HDAC3, IDH2, IFNA1, ILK, ITGB5, KCNJ10, MAPK8, MARCHF2, MCOLN1, MEFV, MIS12, MISP, MTMR9, MYC, MYO3A, MYOD1, NCOA7, NDUFB9, NOS1, NPPA, NPR2, NRN1, NUP88, NUP93, OR5M10, P4HTM, PARVA, PBX1, PCDHGA1, PDE4D, PEX5, PHF12, PIGK, PIK3R2, PLA2G6, POLG, POLR3K, PPFIA1, PSKH2, PTGES3, PUS10, RUVBL2, SACK1D, SDCBP, SETD2, SLC25A44, SLC36A4, SLC37A1, SLC9A5, STC1, TAF1D, TAF7, TEK, THAP9, TJP1, TMEM131L, TOP2A, TP53BP2, TPT1, ZMAT5

Column: NIHMS1554664-supplement-Sup_DataSet_4.xlsx-GO_MS_FB-Unnamed_72
Genes (94): ABCG5, ACTN4, ADAM15, AFTPH, ALOXE3, ATP6V1C1, AXIN1, B3GNT2, BMP2, C9, CALCA, CALM3, CCNB1, CCNK, CCR2, CD28, CD33, CD80, CDK5R1, CEBPB, CHRNA3, CHRNB2, COL1A1, CR1, CREBL2, CSNK1G1, CYB5A, CYP1A1, DLAT, DNAJB13, DSTYK, EYA1, FAIM2, FAM111A, FAT1, FHL5, H3-4, ICAM1, IL12A, INPP5K, IQGAP1, JAK2, JPH4, KCNE3, KCNK1, KIDINS220, KIF13A, KLF7, KLHL22, LIPT1, LNPEP, LPAR1, MAP2K5, NCOA3, NDEL1, NELFA, NOL9, NUP58, OR5M1, P2RX1, PARD3, PCDHA9, PIK3CG, PKD2, PLA2G12A, PLEKHG1, POLR2A, PPARGC1A, PPP2CB, PRKCD, PXN, RAB3IP, RANBP1, RBFOX2, RBPJ, SCN1A, SHMT2, SLC47A2, SLC4A10, SLC6A2, SLC9A9, SOAT2, SPATA18, SPOCK2, SRC, SRPK1, TCF15, TMC2, TMCO1, TRPS1, TUBGCP4, TYW5, USP14, WWOX

Column: NIHMS1554664-supplement-Sup_DataSet_4.xlsx-GO_MS_FB-Unnamed_73
Genes (92): ACSL6, ADAM10, ADAM12, ADCY9, AFAP1L2, AIP, ALOX12B, BCL9L, BMP1, CAMK2G, CAV3, CCDC62, CDC7, CENPS, CLN3, CNTN5, COPA, CORO2B, COX6A2, COXFA4L3, CTSC, CYP1A2, DKK1, DNASE1L3, FEN1, FOXF1, FXYD2, GAPDH, GCA, GPNMB, GTF2H2C, HAS2, IGF1R, IL23A, IQSEC3, ISLR2, ITGB3, KCNN2, KIF11, KRT6A, LY9, MAPK1, MAPKAPK3, MAX, MBIP, MET, MGARP, MYO1C, NABP2, NBN, NRCAM, NUDC, OR5M11, P2RY1, PARP10, PCDHA8, PCSK5, PHF5A, PIDD1, PIK3CA, PLAGL1, PMEPA1, POLR2D, POP5, PPIL2, RAB38, RAD9A, RPP14, SLC25A32, SLC30A5, SLC36A4, SLC41A1, SLC8A1, SLC9A1, SMAD7, SPTBN4, SSH1, STAC, SWAP70, TAOK3, TCEA1, TEX261, TFCP2L1, TIMM50, TMEM165, TRAF2, TRPM7, UBR5, UQCR10, VIL1, VPS4B, YWHAE

Column: NIHMS1554664-supplement-Sup_DataSet_4.xlsx-GO_MS_FB-Unnamed_74
Genes (92): ABCA1, ACSL1, ACSL3, ACTR3, ADORA1, ALOX15B, APLF, ATF2, BAG2, BRCA2, CAMK2D, CAPN3, CCZ1, CD63, CDKN2AIP, CLTA, CNOT10, CNOT12, COX8C, CRK, CRTC3, CTTN, CXCR4, CYP3A5, DEFA1, DOCK1, EVA1A, EZR, FBXO7, FTO, GPD1, GTF2F2, HCN4, HOMER2, HOXA7, ICAM1, IFNG, IL10, IL13, INSR, KCNIP2, KCNJ3, KCNK6, KIF23, LNPK, MAEA, MAPK14, MAST3, MDM2, METTL2B, MOAP1, MYB, NR1H2, OR13A1, PCDH15, PCDHA7, PCSK9, PLCG2, PLD3, PPIA, PRMT5, PSEN1, PSMD9, RAB3D, RAC2, RELA, RNF125, RPS6KB1, RUVBL1, SALL1, SCGB2A1, SEMA7A, SFRP1, SH3BP1, SIX1, SLC25A18, SLC26A5, SLC2A12, SLC45A3, SLC52A2, SLC8A1, SNCA, SPIRE1, TAMM41, TCEA1, TEAD1, TGFB1, TRAF3, TRPC4, TRPV1, ZC3H12A, ZPR1

Column: NIHMS1554664-supplement-Sup_DataSet_4.xlsx-GO_MS_FB-Unnamed_75
Genes (92): ACIN1, ACMSD, ANK2, ATF4, ATP5MC1, ATP6V1B2, ATP9B, BNIP2, CBARP, CCL11, CCR6, CD244, CD247, CD2BP2, CES3, CHEK1, CHEK2, CLTA, CNOT1, CTSH, CYB5R3, CYP4B1, DPYSL2, DYSF, ENKUR, F2RL1, GAA, GMPPA, GTF2F2, HDAC1, HIP1, HIPK3, IFNA2, IFNA7, IFT172, INSM1, ISG20, ITGA6, KCNJ5, LEF1, MAP2K1, MAPK14, MEAK7, MEF2C, MFF, MKNK2, MTMR6, N4BP1, NCKAP1L, NDUFV1, NELFB, NKX2-5, NOP53, NPPC, NR0B2, NUMB, NUP98, OGDHL, OGFOD3, PCDHA5, PDCD10, PML, PODXL, PRDM14, PRKAG2, PTPRS, RAB11FIP3, RAB3A, RAMP2, RBX1, RFC4, RHBDD1, RNASEH2B, ROCK2, SFPQ, SGPP1, SLC25A10, SLC39A10, SOCS5, SPG7, STK3, TCEA1, TCF21, TIMM8B, TMEM9, TNP2, TP53, TRIOBP, TRMT10B, VDR, VPS18, WNT11

Column: NIHMS1554664-supplement-Sup_DataSet_4.xlsx-GO_MS_FB-Unnamed_76
Genes (91): ACSS1, ADAM17, ADCY1, ADO, AJUBA, ARRB2, ASCL4, ATP1A1, ATP6V0D1, ATP6V0D2, AXIN1, BAG2, BAIAP2, BATF3, BBS4, BLOC1S6, BMP4, CACNA1S, CAND1, CAPRIN2, CAV2, CCT8L2, CIT, COX20, CPT1C, CR2, CTNNA3, DYNC1LI2, DYNC2LI1, E2F8, ERCC2, EXO5, EYA1, FCGR3A, FHOD1, GAD1, GON4L, HIF1A, HMOX1, HOXA7, HSP90AB1, HUS1, IFNA14, IFNG, KCNH5, LDB1, LPL, MAPK1, MARCHF6, MFSD2A, MLIP, MRPL1, MUC1, NALF1, NOX4, NTRK3, ORC6, PABPN1, PARP14, PCDHA4, PDGFB, PFKL, PIP5K1B, PLA2G5, PLPPR2, POLG, POLR2K, PPARG, PPP1CA, PRIM2, PRKCA, PTK2B, RAD9A, RAMP1, RRAGC, SATB2, SLC18A3, SLCO1B1, SNAP23, SNCA, SUPT3H, TAF7, THBS4, THRB, TNPO2, TRAF6, TRIM9, TRMT61A, USP4, UVRAG, ZEB2
